Source: Rummagene, which extracts columns of genes from supplementary tables. Genes are given as human symbols even where the study used another organism, and not in the table's order.

Genes (6): KLRK1, IL17A, AREG, IL10, HAVCR2, IL17F
Column: v1.xml-Table_2-WK12_tumors

Genes (8): NKG7, IL10, IL17F, IL22, HAVCR2, AREG, CCL5, IL17A
Column: v1.xml-Table_2-WK16_carcinomas

Paper: PMC2920801
